Gene lists read by software from the paper's tables and supplementary files (Rummagene). Names were converted to human gene symbols, whatever the organism studied; row order is not kept.

Genes (20): XAF1, CCDC8, COL14A1, CXCL16, CORO6, CDH1, CDH13, COL15A1, COL1A1, BNC1, APAF1, COL1A2, BTG1, APC, BMP4, CASP8, ATP5MC2, CST6, CDKN2A, ABCA1
Column: pone.0085621.s001.docx-0-Candidate_Hypermethylated_Genes_in_Clear_Cell_Renal_Cell_Carcinoma_CCRCC_1
Caption: that represented the 77 previously published kidney cancer-associated hypermethylated gene candidates (Table S1 in **File S1**)  Includes Figures S1-S8 and Tables S1-S9. Figure S1: Gene Map of the CpG Island for the BNC1 gene demonstrating the Positioning of Probes and the Levels of Hypermethylation. Figure S2: The hypermethylated genes present in either both cohorts or just the HumanMethylation27 or 450 BeadChip cohort only. Figure S3: TCGA KIRC hypermethylated genes that occur in regions of common whole/partial chromosomal or focal loss/deletion. Figure S4: Somatic mutation maps for hypermethylated genes in the TCGA KIRC tumors. Figure S5: Kaplan-Meier survival curves for the most hypermethylated probes for each gene from the HumanMethylation450 BeadChip cohort. Figure S6: Relative tumor mRNA expression of selected candidate genes in methylated vs unmethylated tumors in the HumanMethylation450 BeadChip cohort. Figure S7: The WNT pathway and the potentially hypermethylated antagonists. Figure S8: Somatic mutation of the WNT pathway regulating genes and its affect on patient survival. Table S1: The 77 Candidate Hypermethylated Genes for Clear Cell Renal Cell Carcinoma Selected from Published Literature. Table S2: The Methylation Status of the 287 Infinium Probes Representing All 77 Candidate Hypermethylated Genes from the HumanMethylation27 BeadChip Cohort. Table S3: The 182 Hypermethylated Probes from the HumanMethylation450 BeadChip Cohort. Table S4: The Number of Hypermethylated Probes out of all the CpG Island Probes for Each Hypermethylated Gene from the HumanMethylation450 BeadChip Cohort. Table S5: Clinical Information for the HumanMethylation27 BeadChip Cohort and Hypermethylation Status for Significant Genes. Table S6: Clinical Information for the HumanMethylation450 BeadChip Cohort and Hypermethylation Status for Significant Genes. Table S7: Cox Proportional-Hazard Regression Analysis for the Probes that were Statistically Significantly Associated with Poorer Survival in Patients from the HumanMethylation27 BeadChip Cohort compared with Tumor Stage, Tumor Grade, Tumor Maximum Dimension and Patient Gender. Table S8: Kaplan-Meier Survival Curve Analysis for the Single Most Frequently Hypermethylated Probe for each Hypermethylated Gene in the HumanMethylation450 BeadChip Cohort and the Non-Significant Gene Level Results for the HumanMethylation450 BeadChip Cohort. Table S9: Cox Proportional-Hazard Regression Analysis for the Probes or Genes that were Statistically Significantly Associated with Poorer Survival in Patients from the HumanMethylation450 BeadChip Cohort compared with Tumor Stage, Tumor Grade, Tumor Maximum Dimension and Patient Gender.(DOCX)  Click here for additional data file

Genes (19): FHIT, DKK1, FLCN, ESR1, DKK3, GSTP1, DKK2, DLEC1, FAM107A, GREM1, GUCY2D, GATA5, ESR2, DAPK1, FBN2, HIC1, EPB41L3, GNB4, DLC1
Column: pone.0085621.s001.docx-0-Candidate_Hypermethylated_Genes_in_Clear_Cell_Renal_Cell_Carcinoma_CCRCC_3

Genes (20): PDLIM4, ROBO1, PML, PTGS2, PCDH8, LOXL1, LSAMP, IGFBP1, MGMT, RARB, KRT19, IGFBP3, RBP1, RPRM, JUP, HOXB13, QPCT, OVOL1, RASSF1, RASSF5
Column: pone.0085621.s001.docx-0-Candidate_Hypermethylated_Genes_in_Clear_Cell_Renal_Cell_Carcinoma_CCRCC_5

Genes (17): ZSCAN18, SFRP1, SFRP4, TMPRSS2, SDHB, SST, TM6SF1, UCHL1, SPINT2, VHL, WIF1, SFRP2, SLIT2, SLC34A2, TIMP3, SFRP5, SCUBE3
Column: pone.0085621.s001.docx-0-Candidate_Hypermethylated_Genes_in_Clear_Cell_Renal_Cell_Carcinoma_CCRCC_7

Genes (21): CORO6, CDKN2A, BNC1, COL15A1, CXCL16, CDH1, APC, BMP4, DAPK1, ATP5MC2, CST6, COL14A1, CDH13, BTG1, ABCA1, XAF1, CASP8, COL1A2, CCDC8, COL1A1, APAF1
Column: pone.0085621.s001.docx-1-Gene_Symbol

Genes (12): ESR1, DKK1, DKK3, FLCN, DKK2, FHIT, EPB41L3, ESR2, FBN2, DLC1, FAM107A, DLEC1
Column: pone.0085621.s001.docx-2-Gene_Symbol

Genes (19): GREM1, PCDH8, JUP, KRT19, MGMT, IGFBP1, GNB4, GUCY2D, HOXB13, HIC1, GSTP1, LSAMP, GATA5, PDLIM4, IGFBP3, OVOL1, PTGS2, LOXL1, PML
Column: pone.0085621.s001.docx-3-Gene_Symbol

Genes (10): ROBO1, RPRM, RASSF1, SCUBE3, SFRP1, RBP1, SDHB, RARB, RASSF5, QPCT
Column: pone.0085621.s001.docx-4-Gene_Symbol

Genes (12): TMPRSS2, TIMP3, SFRP5, SFRP4, SLIT2, TM6SF1, VHL, SLC34A2, SST, SPINT2, SFRP2, UCHL1
Column: pone.0085621.s001.docx-5-Gene_Symbol

Genes (14): CST6, BTG3, CDH13, CCDC8, COL14A1, CORO6, EPB41L3, DLEC1, DKK2, DKK3, BMP4, DKK1, ATP5MC2, BNC1
Column: pone.0085621.s001.docx-7-Gene_Symbol

Genes (13): GREM1, FBN2, HOXC13, GATA5, GNB4, MGMT, OVOL1, GUCY2D, LOXL1, KRT19, PCDH8, GSTP1, KLHL35
Column: pone.0085621.s001.docx-8-Gene_Symbol

Genes (13): SLIT2, SST, PTGS2, RASSF5, SFRP2, TM6SF1, ROBO1, SCUBE3, PDLIM4, QPCT, RPRM, SFRP1, SLC34A2
Column: pone.0085621.s001.docx-9-Gene_Symbol

Genes (5): VHL, UCHL1, TMPRSS2, WIF1, ZSCAN18
Column: pone.0085621.s001.docx-10-Gene_Symbol

Genes (45): TM6SF1, LOXL1, GNB4, SFRP1, PCDH8, DLEC1, DKK2, GATA5, SLIT2, GUCY2D, HOXC13, GREM1, PDLIM4, ZSCAN18, COL14A1, VHL, RASSF5, ATP5MC2, TMPRSS2, FBN2, GSTP1, SLC34A2, CST6, KLHL35, PTGS2, BTG3, CDH13, DKK1, QPCT, SCUBE3, KRT19, SST, OVOL1, MGMT, UCHL1, CCDC8, RPRM, BMP4, BNC1, DKK3, SFRP2, WIF1, EPB41L3, ROBO1, CORO6
Column: pone.0085621.s001.docx-11-Gene_Name

Genes (14): DLEC1, DKK3, HOXC13, SCUBE3, RASSF5, WIF1, GUCY2D, GNB4, ZSCAN18, BNC1, UCHL1, RPRM, DKK1, SST
Column: pone.0085621.s001.docx-23-Unnamed_0

Paper: PMC3893219
